Paper: PMC12106843 (part 1 of 2)
Source: Rummagene, which extracts columns of genes from supplementary tables. Genes are given as human symbols even where the study used another organism, and not in the table's order.

Column: 41467_2025_59853_MOESM4_ESM.xlsx-Disease-related-ASD
Genes (389): ACHE, ADA, ADCY3, ADNP, ADSL, AFF2, AGAP2, AGO1, AGO4, AHDC1, AKAP9, ALDH5A1, AMPD1, AMT, ANK2, ANK3, ANKRD11, ANXA1, AP2S1, APBB1, APH1A, ARHGEF9, ARID1B, ARX, ASAP2, ASH1L, ASPM, ASTN2, ASXL3, ATP10A, ATP2B2, ATRX, AUTS2, AVPR1A, BAZ2B, BCKDK, BCL11A, BRAF, BRSK2, BTAF1, CACNA1C, CACNA1D, CACNA1E, CACNA1H, CACNA2D3, CACNB2, CAPRIN1, CASK, CASZ1, CC2D1A, CCNG1, CCT4, CDC42BPB, CDH13, CDKL5, CELF4, CEP135, CEP41, CGNL1, CHAMP1, CHD2, CHD3, CHD7, CHD8, CHMP1A, CHRFAM7A, CIB2, CIBAR2, CIC, CLASP1, CNKSR2, CNOT3, CNR1, CNTN4, CNTN5, CNTN6, CNTNAP2, CNTNAP3, CNTNAP4, CORO1A, CPEB4, CREBBP, CSDE1, CTCF, CTNNB1, CTNND2, CTTNBP2, CUL3, CUL7, CUX1, CYFIP1, DAPP1, DDX3X, DEAF1, DENR, DHCR7, DIP2A, DIP2C, DISC1, DLG2, DLG4, DLGAP1, DLX3, DMPK, DNMT3A, DOCK8, DPP10, DPYSL2, DSCAM, DYNC1H1, DYRK1A, EBF3, EFR3A, EHMT1, EIF3G, ELAVL3, ELP4, EMSY, EP300, EP400, ERBIN, ETFB, FBN1, FMR1, FOXG1, FOXP1, FOXP2, GABRB2, GABRB3, GABRG3, GALNT8, GFAP, GGNBP2, GIGYF1, GIGYF2, GNAI1, GPC4, GPHN, GRIA1, GRIA2, GRID1, GRIK2, GRIK5, GRIN1, GRIN2A, GRIN2B, GRIP1, HDLBP, HECTD4, HECW2, HIVEP2, HIVEP3, HMGN1, HNRNPH2, HNRNPU, HRAS, ICA1, ILF2, INTS6, IQSEC2, IRF2BPL, ITGB3, JARID2, KANSL1, KAT2B, KAT6A, KATNAL2, KCNB1, KCNJ10, KCNQ2, KCNQ3, KCNS3, KDM3B, KDM4C, KDM5B, KDM5C, KDM6A, KDM6B, KIAA0232, KIAA1586, KIF14, KIRREL3, KMT2A, KMT2C, KMT2E, KMT5B, LAMB1, LDB1, LEO1, LMX1B, LRP1, LRRC4C, LZTR1, MACROD2, MAGEL2, MAP1A, MBD5, MBOAT7, MECP2, MED13, MED13L, MEIS2, MET, MFRP, MKX, MTOR, MYH10, MYO5A, MYO9B, MYT1L, NAA15, NACC1, NAV2, NBEA, NCKAP1, NCOA1, NCOR1, NEXMIF, NF1, NFE2L3, NINL, NIPBL, NLGN1, NLGN2, NLGN3, NLGN4X, NR3C2, NR4A2, NRXN1, NRXN2, NRXN3, NSD1, NUAK1, NUDCD2, NUP155, OPHN1, OR52M1, OTUD7A, OXTR, P2RX5, P4HA2, PACS1, PAH, PAK2, PARD3B, PAX5, PCDH19, PER2, PHB1, PHF12, PHF2, PHF21A, PHF3, PHIP, PHRF1, PLCB1, PLXNA4, PLXNB1, POGZ, POMGNT1, PON1, PPP1R9B, PPP2R5D, PPP5C, PREX1, PRICKLE1, PRICKLE2, PRKCB, PRKD2, PRKN, PRODH, PRR12, PSMD12, PTCHD1, PTEN, PTK7, PTPN11, PYHIN1, QRICH1, RAB2A, RAB43, RAI1, RALGAPB, RANBP17, RBFOX1, RBM27, RELN, RERE, RFX3, RIMS1, ROBO2, RORB, RPS10, SAE1, SATB1, SBF1, SCN1A, SCN2A, SCN8A, SCN9A, SEMA5A, SETBP1, SETD2, SETD5, SHANK1, SHANK2, SHANK3, SHOX, SIN3A, SKI, SLC12A5, SLC35B1, SLC38A10, SLC6A1, SLC6A3, SLC7A3, SLC7A5, SLC9A6, SLITRK5, SMAD4, SMARCA4, SMARCC2, SNX5, SOS1, SOX5, SPARCL1, SPAST, SPEN, SRCAP, SRPRA, SRSF11, ST8SIA2, STXBP1, STXBP5, SUPT16H, SYNGAP1, TAF6, TANC2, TAOK1, TAOK2, TBC1D31, TBCK, TBL1XR1, TBR1, TCF20, TCF4, TCF7L2, TEK, TERF2, TET2, TLK2, TM9SF4, TMLHE, TNRC6B, TRAF7, TRAPPC9, TRIM23, TRIO, TRIP12, TRPC6, TRPM1, TSC1, TSC2, TSHZ3, UBE3A, UBE3C, UBN2, UBR1, UBR5, UNC79, UPF3B, USP15, USP45, USP7, VEZF1, VIL1, VPS13B, WAC, WDFY3, WDFY4, WWOX, ZBTB20, ZC3H4, ZMIZ1, ZMYND11, ZMYND8, ZNF292, ZNF462, ZNF804A

Column: 41467_2025_59853_MOESM4_ESM.xlsx-Disease-related-ADHD
Genes (332): AANAT, ADRA1A, ADRA1B, ADRA1D, ADRA2A, ADRA2B, ADRA2C, ADRB1, ADRB2, ADRB3, AGBL1, AK8, ANK3, ANO5, ARRB1, ARRB2, ARSB, ARVCF, AS3MT, ASMT, ASTN2, ATP11A, ATP2B3, ATP2C2, ATXN1, ATXN2, BAIAP2, BCHE, BCL11A, BDNF, BMPR1B, CACNA1C, CACNB2, CADM2, CALY, CAMK1D, CCSER1, CDH13, CDH23, CDK20, CEP112, CHMP7, CHRNA3, CHRNA4, CHRNA7, CLASP2, CLOCK, CLYBL, CMTM8, CNR1, CNTF, CNTFR, CNTN4, CNTN5, COMT, COX7B2, CPLX1, CPLX2, CPLX4, CREB5, CRYGC, CSMD2, CSNK1E, CTNNA2, DACT1, DBH, DCDC2, DCLK1, DCLK2, DDC, DENND3, DGKH, DHCR7, DIRAS2, DISC1, DMRT2, DNAJC27, DNM1, DOCK10, DPH6, DPP6, DRD1, DRD2, DRD3, DRD4, DRD5, DSCC1, DUSP1, ELK3, ELOVL6, EMP2, EREG, ETV5, FADS1, FADS2, FAIM2, FANCL, FGF10, FGF12, FHIT, FLNC, FLRT2, FOXP1, FOXP2, FTO, FURIN, GABRG1, GDNF, GEMIN2, GFI1B, GFOD1, GIT1, GNAL, GNAO1, GNAT2, GNAZ, GNPDA2, GPC5, GPC6, GPR50, GPRC5B, GPX6, GRID2, GRIK1, GRIK4, GRIN2A, GRIN2B, GRM1, GRM5, GRM7, GRM8, GSK3B, HAS3, HCN1, HES1, HES6, HK1, HKDC1, HLA-DRB1, HOXB1, HTR1A, HTR1B, HTR1D, HTR1E, HTR1F, HTR2A, HTR2C, HTR3A, HTR3B, HTR4, HTR5A, HTR6, HTR7, ID2, IL16, IL1RN, IL20RA, ISL1, ITGA1, ITGA11, ITGAE, ITIH3, KANK2, KANSL1, KCNC1, KCNIP4, KCTD15, KIAA0319, LARP7, LHFPL3, LIN7C, LINGO2, LMAN2L, LMO4, LPL, LRP1B, MACROD2, MAD1L1, MAGI2, MAN2A2, MAOA, MAOB, MAP1B, MAP2K3, MAP2K5, MC4R, MCTP1, MED27, MEIS2, MMP24, MMP7, MOBP, MOG, MTCH2, MTHFR, MTIF3, MTNR1A, MTNR1B, MYBPC1, MYO5B, MYT1L, NADSYN1, NCAN, NCKAP5, NEGR1, NET1, NEUROD6, NFIL3, NGF, NLN, NOS1, NPAS3, NPPC, NPSR1, NR3C2, NR4A2, NRSN1, NRXN1, NRXN3, NT5C2, NT5DC3, NTF3, NTM, NTRK2, NUCB1, NUDT3, NXPH1, NYAP2, OPRM1, OR4C3, OXER1, OXTR, PER1, PER2, PEX5L, PGRMC2, PHLDA1, PLCL1, PNMT, POC5, PPM1F, PPM1H, PPP1R1B, PPP2R2C, PRELID2, PRKAG2, PRKD1, PRKG1, PRTG, PSMC3, PTBP2, PTPRG, PTPRJ, PTPRN2, PYDC2, QPCTL, RASSF2, RBMS3, REEP5, RGS18, RPL27A, SDK2, SEC16B, SGTB, SH2B1, SH3BP5, SLC18A2, SLC1A3, SLC38A1, SLC39A3, SLC39A8, SLC5A7, SLC6A1, SLC6A2, SLC6A3, SLC6A4, SLC7A10, SLC9A9, SLCO3A1, SLIT1, SNAP25, SNCA, SNPH, SORCS1, SORCS3, SPOCK3, SRGAP1, STS, STX1A, SUPT3H, SYN3, SYP, SYT1, SYT2, TAF2, TCERG1L, TDO2, TDP2, TENM4, TFAP2B, TFEB, TH, TIAM2, TLE1, TLE4, TLL2, TMEM132B, TMEM160, TMEM18, TNNI3K, TPH1, TPH2, TRANK1, TRIM32, TRIO, TSPAN8, UGT1A9, UNC5B, USP24, VAMP2, VEGFA, XKR3, XKR4, XPO1, ZBBX, ZNF423, ZNF516, ZNF544, ZNF608, ZNF75A, ZNF804A, ZNF805

Column: 41467_2025_59853_MOESM4_ESM.xlsx-Disease-related-ID
Genes (790): AAAS, AASS, ABCC8, ABCC9, ABCD1, ABCD4, ABHD5, ACAT1, ACO2, ACSF3, ACSL4, ACTB, ACVR1, ADAR, ADAT3, ADGRG1, ADNP, ADSL, AFF2, AFF4, AFG2A, AGA, AGPAT2, AHCY, AHDC1, AHI1, AIFM1, AIMP1, AKT1, AKT3, ALDH18A1, ALDH3A2, ALDH4A1, ALDH5A1, ALDH7A1, ALDOB, ALG1, ALG12, ALG13, ALG2, ALG3, ALG6, ALX1, ALX3, ALX4, AMPD2, AMT, ANK3, ANKRD11, ANO10, AP1S2, AP3B1, AP4B1, AP4M1, AP4S1, APTX, ARFGEF2, ARG1, ARHGAP11A, ARHGAP31, ARHGEF9, ARID1A, ARID1B, ARL13B, ARL6, ARSA, ARX, ASAH1, ASL, ASNS, ASPA, ASPM, ASS1, ASXL1, ASXL3, ATCAY, ATIC, ATP1A2, ATP2A2, ATP6AP2, ATP6V0A2, ATP7A, ATP8A2, ATR, ATRX, AUH, AUTS2, AVPR2, B4GALNT1, B4GALT7, B4GAT1, BBS1, BBS10, BBS12, BBS2, BBS4, BBS5, BBS7, BBS9, BCAP31, BCKDHA, BCKDHB, BCKDK, BCOR, BCS1L, BLM, BRAF, BRF1, BRWD3, BSCL2, BSND, BTD, BUB1B, C12orf57, C2CD3, CA8, CAMTA1, CANT1, CASK, CBL, CBS, CC2D2A, CCBE1, CCDC88C, CDH15, CDK5RAP2, CDK6, CDKL5, CDON, CEP135, CEP152, CEP290, CERS1, CHAMP1, CHD2, CHD7, CHD8, CHKB, CHMP1A, CKAP2L, CLCN4, CLCNKA, CLCNKB, CLIC2, CLN3, CLN5, CLN6, CLN8, CLPB, CNNM2, CNTNAP2, COA3, COG6, COG8, COL11A2, COL4A1, COL4A2, COLEC11, COQ2, COX10, COX14, COX15, COX20, COX6B1, COX8A, CPAP, CPS1, CRADD, CRBN, CREBBP, CSPP1, CTCF, CTDP1, CTNNB1, CTSA, CTSD, CUL4B, CWF19L1, CYP24A1, CYP27A1, D2HGDH, DAG1, DARS2, DBT, DCAF17, DCHS1, DCX, DDHD2, DDX11, DDX3X, DDX59, DEAF1, DHCR24, DHCR7, DHFR, DHTKD1, DKC1, DLAT, DLD, DLG3, DMD, DMPK, DMXL2, DNA2, DNAJC19, DNM1, DNMT3B, DOCK6, DPAGT1, DPM1, DPYD, DPYS, DYNC1H1, DYRK1A, EBP, EDC3, EEF1A2, EFTUD2, EGF, EHMT1, EIF2AK3, ELOVL4, ENTPD1, EP300, ERCC2, ERCC3, ERCC5, ERCC6, ERCC8, ERLIN2, ESCO2, ETHE1, EXOSC3, EYA1, EZH2, FA2H, FAM177A1, FAR1, FASTKD2, FBN1, FBXO31, FGD1, FGF14, FGFR1, FGFR2, FGFR3, FH, FIBP, FKRP, FKTN, FLNA, FLVCR1, FMN2, FMR1, FOLR1, FOXG1, FOXP1, FOXP2, FRAS1, FREM2, FTCD, FTO, FUCA1, GABRA1, GAD1, GALE, GALT, GAMT, GATAD2B, GATM, GCH1, GCSH, GDI1, GFAP, GJB1, GJC2, GK, GLB1, GLDC, GLI2, GLI3, GLUD1, GLYCTK, GM2A, GMPPA, GMPPB, GNAO1, GNAS, GNB1, GNPAT, GNPTAB, GNPTG, GNS, GORAB, GPC3, GPI, GPT2, GRIA3, GRIK2, GRIN1, GRIN2A, GRIN2B, GRIP1, GSS, GTF2H5, GUCY2D, GUSB, HAL, HAX1, HCCS, HCFC1, HCN1, HDAC6, HDAC8, HEPACAM, HERC2, HESX1, HEXA, HGSNAT, HLCS, HMGB3, HOXA1, HPD, HPRT1, HRAS, HSD17B10, HSPD1, HUWE1, HYCC1, IDS, IDUA, IER3IP1, IFIH1, IFT172, IFT27, IGF1, IKBKG, IL1RAPL1, INPP5E, IQSEC2, ITPR1, JAG1, JAM3, KANSL1, KAT6A, KAT6B, KCNC3, KCNH1, KCNJ1, KCNJ10, KCNJ11, KCNJ6, KCNK9, KCNQ2, KCNT1, KCTD7, KDM5C, KDM6A, KIF11, KIF1A, KIF4A, KIF5C, KIF7, KIRREL3, KMT2A, KMT2D, KPTN, KRAS, KYNU, L1CAM, L2HGDH, LAMA1, LAMA2, LAMC3, LAMP2, LARGE1, LARP7, LBR, LHX3, LIG4, LINS1, LRP2, LRP5, LRPPRC, LYST, MAF, MAGEL2, MAN1B1, MAN2B1, MANBA, MAOA, MAP2K1, MAP2K2, MASP1, MAT1A, MBD5, MBTPS2, MCCC1, MCCC2, MCOLN1, MCPH1, MECP2, MED12, MED13L, MED17, MED23, MEF2C, METTL23, MGAT2, MGP, MID1, MID2, MKKS, MKS1, MLC1, MLYCD, MMAA, MMACHC, MMADHC, MOCS1, MOGS, MPDU1, MPDZ, MPLKIP, MTFMT, MTR, MTRFR, MTRR, MVK, MYCN, NAA10, NAGA, NAGLU, NALCN, NBN, NDE1, NDP, NDST1, NDUFA1, NDUFA10, NDUFAF2, NDUFS1, NDUFS2, NDUFS3, NDUFS4, NDUFS7, NDUFS8, NDUFV1, NEU1, NF1, NFIA, NFIX, NHP2, NHS, NIN, NIPBL, NKX2-1, NLGN4X, NOP10, NOTCH1, NPC1, NPC2, NR2F1, NRAS, NRXN1, NSD1, NSDHL, NSUN2, NT5C2, NUP62, OCLN, OCRL, OFD1, OPHN1, ORC1, OTC, PACS1, PAFAH1B1, PAH, PAK3, PANK2, PAX1, PAX2, PAX3, PAX6, PAX8, PC, PCDH19, PCNT, PDE4D, PDGFRA, PDHA1, PDHX, PDP1, PDSS1, PDSS2, PEPD, PET100, PEX1, PEX10, PEX11B, PEX12, PEX13, PEX14, PEX16, PEX19, PEX2, PEX26, PEX3, PEX5, PEX6, PEX7, PGAP1, PGAP2, PGAP3, PGK1, PGM3, PHF6, PHF8, PHGDH, PIEZO2, PIGL, PIGN, PIGO, PIGT, PIGV, PIGW, PIK3CA, PIK3R2, PLA2G6, PLCB1, PLK4, PLP1, PMM2, PNKP, PNP, PNPLA6, POC1A, POGZ, POLG, POLR3A, POLR3B, POMGNT1, POMT1, POMT2, PORCN, POU1F1, PPOX, PPP2R1A, PPP2R5D, PPT1, PQBP1, PRKAR1A, PRODH, PRPS1, PRSS12, PSAP, PSMB8, PSPH, PTCH1, PTDSS1, PTEN, PTPN11, PTRH2, PTS, PUF60, PURA, PUS1, PYCR1, QDPR, RAB18, RAB23, RAB39B, RAB3GAP1, RAB3GAP2, RAB40AL, RAD21, RAD50, RAF1, RAI1, RARS2, RBBP8, RBM10, RBM28, RECQL4, RFT1, RIT1, RLIM, RNASEH2A, RNASEH2B, RNASEH2C, RNASET2, RNF113A, RNF125, ROGDI, ROR2, RPE65, RPGRIP1L, RPS6KA3, RRM2B, RTEL1, RTTN, RUBCN, SACS, SALL1, SAR1B, SARDH, SASS6, SATB2, SBDS, SCN1A, SCN2A, SCN8A, SCO1, SCO2, SDCCAG8, SDHA, SEMA3E, SEPSECS, SERAC1, SERPINA1, SETBP1, SETD5, SFXN4, SGCG, SGSH, SHANK3, SHH, SHOC2, SHROOM4, SIL1, SIM1, SIX3, SKI, SLC12A1, SLC12A6, SLC16A2, SLC17A5, SLC1A1, SLC25A15, SLC25A22, SLC26A4, SLC2A1, SLC33A1, SLC35A2, SLC35A3, SLC35C1, SLC46A1, SLC6A17, SLC6A3, SLC6A8, SLC7A7, SLC9A6, SLC9A9, SMAD4, SMARCA2, SMARCA4, SMARCB1, SMARCE1, SMC1A, SMC3, SMOC1, SMPD1, SMS, SNAP29, SNIP1, SNRPB, SNX14, SOBP, SOS1, SOX10, SOX11, SOX2, SPAST, SPECC1L, SPG11, SPR, SPRED1, SPTAN1, SRCAP, SRD5A3, SRPX2, ST3GAL3, ST3GAL5, STIL, STRA6, STT3A, STT3B, STXBP1, SUCLA2, SUCLG1, SUMF1, SUOX, SYN1, SYNE1, SYNGAP1, SYP, TACO1, TAF2, TAT, TBC1D20, TBC1D24, TBC1D7, TBCE, TBL1XR1, TBX1, TCF4, TCN2, TCTN3, TECR, TERT, TFAP2A, TFAP2B, TGFBR1, TGFBR2, TGIF1, THOC2, THOC6, THRB, TMCO1, TMEM165, TMEM216, TMEM231, TMEM237, TMEM240, TMEM67, TMLHE, TNNT2, TPP1, TPTE, TRAPPC11, TRAPPC9, TREX1, TRMT10A, TSC1, TSC2, TSEN54, TSHB, TSHR, TSPAN7, TTC8, TTI2, TUBA1A, TUBA8, TUBB2B, TUBB3, TUBB4A, TUBGCP6, TUSC3, TWIST1, TWNK, UBE2A, UBE3A, UBE3B, UBR1, UPB1, UPF3B, UQCRQ, UROC1, USP9X, VLDLR, VPS13B, VPS35, VPS53, VRK1, WDR45, WDR62, WDR73, WDR81, WFS1, WNT5A, WWOX, XPA, XPNPEP3, XYLT1, YAP1, ZBTB16, ZBTB18, ZBTB20, ZBTB24, ZC3H14, ZC4H2, ZDHHC9, ZEB2, ZFYVE26, ZIC2, ZMYND11, ZNF711, ZNF81, ZSWIM6

Column: 41467_2025_59853_MOESM4_ESM.xlsx-Disease-related-Schizophrenia
Genes (449): AAK1, ABCA2, ABCB9, ABCC8, ABL2, ACMSD, ACOT4, ADD3, ADRA2B, AGPAT3, AGTR2, AHCY, AKAP6, AKR1C4, ALDH7A1, ALG13, ALMS1, ALS2CL, AMT, ANK3, ANKRD12, AP3S2, ARFGEF2, ARHGEF15, ARHGEF9, ARK2N, ARRDC1, ARSA, ARX, ASAH1, ASH1L, ASXL1, ATAD2B, ATIC, ATP1A2, ATP2B4, ATP6AP2, ATP6V0C, B3GNT4, BCKDK, BEND3, BEST2, BRAF, C1QTNF6, C1orf116, C3orf22, CACNA1A, CACNA1G, CACNA1H, CACNA2D2, CACNB4, CAMK2G, CAMK4, CANT1, CASK, CASR, CBL, CCDC125, CCND1, CD46, CDC25B, CDKL5, CDS2, CELA3B, CELSR1, CELSR3, CENPW, CEP55, CHD2, CHD4, CHIA, CHRFAM7A, CHRNA2, CHRNA4, CHRNA7, CHRNB2, CLCN2, CLCN4, CLN6, CLN8, CLSTN1, CNTN2, CNTN5, CNTNAP2, COL4A4, COL6A2, COL6A3, COL6A5, COL7A1, COQ2, COQ3, CPA6, CR2, CREBBP, CRH, CRTAC1, CSMD2, CSNK1E, CSNK1G1, CSTB, CTTNBP2NL, CUBN, CUL2, CUX1, CUX2, CYP26C1, CYP2U1, DAO, DCX, DDX50, DENND6B, DEPDC5, DHDDS, DHTKD1, DIAPH3, DIP2C, DNAH7, DNAJC6, DNM1, DPP7, DSG2, DTYMK, DYRK1A, EEF1A2, EEIG1, EFHC1, ELAPOR2, EMILIN3, EPHB1, EPM2A, EXOSC2, FAM133B, FAM227A, FAM50A, FARP2, FARS2, FASN, FCGR2B, FETUB, FIG4, FLG, FLNA, FLNC, FLT4, FRAT2, GABBR1, GABRA1, GABRA6, GABRB1, GABRB3, GABRD, GABRG2, GAS2, GAS2L2, GCM2, GET4, GJD2, GLB1L3, GLIS3, GLRA2, GMEB2, GMPPB, GNAO1, GOSR2, GPR108, GRIN1, GRIN2A, GRIN2B, GRN, HADHB, HBS1L, HCK, HCN1, HCN2, HCN4, HDAC4, HEG1, HEMK2, HFE, HIPK3, HNRNPH1, HNRNPU, HRG, HSD17B10, HSF2, HSPG2, IER3IP1, IFT172, IGSF8, IL27RA, IPO9, IQSEC1, IQSEC2, ITGB4, ITPR1, JRK, KCNA1, KCNB1, KCND2, KCNH2, KCNH5, KCNJ10, KCNMA1, KCNQ2, KCNQ3, KCNT1, KCNV2, KCTD7, KLHL11, KMT2A, KMT2B, KPNA7, KRT34, KRTAP1-3, LAMA2, LCE1A, LDLRAD1, LEMD2, LGI1, LIAS, LRRC8D, MAN2A2, MANBA, MAPK8IP1, MAPT, MAST1, MCM9, MECP2, MEF2C, MEOX2, MIOX, MKLN1, MMP27, MRPS23, MRS2, MSANTD1, MTMR11, MTOR, MTRF1, MUC7, MYH14, MYH6, MYO3A, MYO5A, MYO7B, MYO9B, MYOM3, NBEA, NBPF9, NCOR2, NECAP1, NEDD4L, NFASC, NFE2L1, NGLY1, NHLRC1, NIPA1, NIPA2, NKAIN3, NLGN2, NLRP5, NLRP8, NOL11, NOTUM, NPC1L1, NR1H2, NR2F1, NRARP, NTSR2, OPRM1, OR10H2, OR10S1, OSBPL5, PACS2, PAK6, PALLD, PAQR8, PASK, PCDH12, PCDH19, PCDHB13, PDCL2, PDIK1L, PIGA, PIGN, PIGO, PIGQ, PIK3AP1, PLA1A, PLCG2, PLXNA1, PLXNB2, PNKP, PNPO, POLG, PPP1R3B, PPP1R3C, PPP6R1, PRDM12, PRDM4, PRICKLE1, PRICKLE2, PRKX, PRR19, PRRC2B, PRRT2, PSEN1, PSEN2, PTEN, PTK2B, PTPRR, PWWP2A, QRSL1, RAB5C, RALGAPB, RALGPS1, RANBP17, RANGAP1, RAPGEF6, RASIP1, RBFOX1, RBFOX3, RD3, RFX3, RGS14, RHOG, RIGI, RIOK3, RMND1, RP1L1, RRP1B, RTKN2, RTP1, RUVBL2, RXFP1, RYR2, SAFB2, SCAF4, SCARB2, SCN1A, SCN1B, SCN2A, SCN3A, SCN5A, SCN8A, SCN9A, SDCBP2, SEMA5B, SERPINI1, SEZ6, SGCE, SKA3, SLAMF1, SLC16A3, SLC1A2, SLC25A12, SLC25A22, SLC26A11, SLC26A8, SLC2A1, SLC35A2, SLC35A3, SLC4A3, SLC5A10, SLC5A12, SLC6A8, SLC8A1, SLC9A6, SLCO1A2, SMG9, SMS, SMURF1, SNAPC3, SNIP1, SNX30, SPG7, SPTAN1, SQSTM1, SRPX2, SS18L1, ST3GAL3, ST3GAL5, STK36, STPG2, STX1B, STXBP1, SULT1C4, SVIL, SVOPL, SYN1, SYNGAP1, SYTL5, SZT2, TAAR2, TAF1, TBC1D24, TCF4, TENM2, TEX15, THAP1, THAP4, THOC2, TIFA, TK2, TMPRSS5, TNFAIP6, TNK2, TNKS2, TNNI3K, TPTE2, TRIM29, TRIM32, TRIM8, TRIO, TRMT44, TRMT61A, TRRAP, TSNAXIP1, TSPYL4, TTN, TTYH1, UBE3A, UBR5, UNC5CL, USP31, USP42, VAMP7, VPS37A, WDFY2, WDR19, WDR45, WDR62, WDR82, WNK1, WWOX, XPO1, YWHAG, ZBTB40, ZC3HAV1, ZFHX3, ZMYND8, ZNF12, ZNF182, ZNF467, ZNF83, ZNF839, ZSCAN2, ZSCAN21, ZSWIM8

Column: 41467_2025_59853_MOESM4_ESM.xlsx-Disease-related-Microcephaly
Genes (1049): AAAS, AARS1, AARS2, ABCC8, ACADSB, ACD, ACE, ACSF3, ACTB, ACTG1, ACTG2, ACTL6B, ADAMTSL1, ADAR, ADD3, ADGRL2, ADNP, ADSL, AFG2A, AFG3L2, AGA, AGGF1, AGMO, AGT, AGTR1, AHCY, AHSG, AIMP1, AIMP2, AKT3, ALDH18A1, ALDH3A2, ALDH6A1, ALG1, ALG11, ALG13, ALG3, ALG9, ALX4, AMPD2, ANK1, ANKLE2, ANKRD11, AP1S2, AP3B1, AP3B2, AP3D1, AP4B1, AP4E1, AP4M1, AP4S1, APC, APTX, ARCN1, ARFGEF2, ARG1, ARHGAP31, ARHGEF2, ARHGEF7, ARID1A, ARID1B, ARID2, ARSL, ARV1, ARVCF, ARX, ASNS, ASPM, ASPNAT, ASXL1, ASXL3, ATM, ATP1A2, ATP1A3, ATP5F1A, ATP6V0A2, ATP6V1A, ATP7A, ATPAF2, ATR, ATRIP, ATRX, AUH, AURKA, AUTS2, B3GALNT2, B3GLCT, B4GAT1, B9D1, B9D2, BAZ1B, BCAP31, BCL11A, BCOR, BCR, BCS1L, BDNF, BLM, BLVRB, BMP15, BMP4, BMP6, BPTF, BRAT1, BRCA1, BRCA2, BRD4, BRF1, BRIP1, BUB1, BUB1B, BUB3, C2CD3, CACNA1A, CACNA1B, CARS1, CASK, CAT, CC2D1A, CC2D2A, CCDC47, CCDC88A, CCL2, CD96, CDC45, CDC6, CDCA7, CDH1, CDH11, CDK10, CDK12, CDK16, CDK19, CDK5, CDK5RAP2, CDK6, CDKL5, CDON, CDT1, CELSR1, CENPE, CENPF, CEP135, CEP152, CEP170, CEP290, CEP55, CEP57, CEP63, CH25H, CHD7, CHD8, CHEK1, CHKB, CHMP1A, CHN1, CHRNA7, CHRNG, CHUK, CIT, CKAP2L, CLCN4, CLIP1, CLIP2, CLP1, CLPB, CLTC, CNKSR2, CNNM2, CNOT1, CNTN2, CNTNAP1, CNTROB, COASY, COG4, COG5, COG6, COG7, COG8, COL25A1, COL4A1, COLQ, COMT, COPB2, COX15, COX20, COX7B, CPAP, CPLANE1, CPLX1, CPT2, CRADD, CRBN, CREBBP, CRIPT, CRIPTO, CRKL, CRPPA, CSF3, CSNK2A1, CSPP1, CTBP1, CTCF, CTNNB1, CTNND2, CTSD, CTU2, CUL4B, CXCL10, CXCL6, CXCL8, CYB5A, CYB5R3, CYFIP2, CYP26C1, DAG1, DCHS1, DCLRE1C, DCPS, DDB2, DDT, DDX11, DDX3X, DDX59, DEAF1, DENND5A, DGCR2, DGCR6, DGCR8, DGUOK, DHCR24, DHCR7, DHDDS, DHTKD1, DHX30, DHX37, DIAPH1, DISP1, DKC1, DLAT, DLD, DLL1, DLL3, DMD, DNA2, DNM1, DNM1L, DNMT3A, DOCK6, DONSON, DPAGT1, DPF2, DPM1, DPP6, DPYD, DSTYK, DYM, DYNC1H1, DYNC1I2, DYRK1A, EDC3, EDNRB, EEF1A2, EFEMP2, EFL1, EFNB1, EFTUD2, EGF, EHMT1, EIF2AK3, EIF2S3, ELN, EMG1, EMX2, ENTPD1, EOMES, EP300, EPG5, EPRS1, ERCC1, ERCC2, ERCC3, ERCC4, ERCC5, ERCC6, ERCC6L2, ERCC8, ESCO2, ESS2, EXOSC3, EXOSC9, EXT1, EXT2, EZR, FAM20C, FANCA, FANCB, FANCC, FANCD2, FANCE, FANCF, FANCG, FANCI, FANCL, FANCM, FAR1, FARS2, FARSB, FAT4, FBLN5, FBN1, FBXO11, FBXO31, FERRY3, FEZF2, FGF12, FGF8, FGFR1, FGFR3, FGFRL1, FH, FHIP2A, FIG4, FKRP, FKTN, FLCN, FLII, FLNA, FLVCR2, FMN2, FOLH1, FOXG1, FOXH1, FOXL2, FOXP2, FOXRED1, FRAS1, FREM2, FRRS1L, FSHR, FTO, FUT8, FZD4, FZR1, G6PC3, GABBR2, GABRB2, GABRD, GABRG2, GAD1, GAS1, GATA4, GBA1, GDNF, GEMIN2, GEMIN4, GFM1, GJA1, GJA5, GJA8, GJB3, GJB4, GLI2, GLYCTK, GMNN, GMPPA, GMPPB, GNAO1, GNPAT, GOLGA2, GOLGA4, GORAB, GOT2, GP1BB, GPKOW, GPR63, GPT2, GRIA4, GRIK2, GRIN2D, GRIP1, GTF2E2, GTF2H5, GTF2I, GTF2IRD1, GTPBP2, H4C3, HAAO, HACE1, HBA1, HBA2, HCCS, HCFC1, HCN1, HDAC4, HDAC8, HEPACAM2, HES1, HES7, HHAT, HIRA, HMGA2, HMGB3, HMGCL, HMGN2, HNMT, HNRNPU, HPGD, HSPG2, HUWE1, IARS1, IBA57, ICAM1, IER3IP1, IFI16, IFIH1, IFT74, IGF1, IGF1R, IGFALS, IKBKG, IL10, IL33, IL4, IL6, IMMT, INPP5K, INSR, IQSEC2, ITGA2B, ITGA3, ITGB6, ITPA, ITSN1, IVNS1ABP, JMJD1C, KARS1, KAT6A, KAT6B, KATNAL1, KATNB1, KCNA1, KCNA2, KCNA4, KCNAB2, KCNB1, KCNJ11, KCNJ2, KCNJ6, KCNT1, KCTD13, KCTD7, KDM5B, KDM5C, KDM6A, KDSR, KIF11, KIF14, KIF15, KIF1A, KIF1B, KIF1C, KIF20B, KIF26B, KIF2A, KIF5A, KIF5C, KIFBP, KIT, KLHL7, KMT2A, KMT2C, KMT2D, KNL1, KYNU, L1CAM, LAGE3, LARGE1, LARP7, LARS1, LAS1L, LAT, LDHD, LEMD3, LETM1, LFNG, LIAS, LIG4, LIMK1, LINGO1, LINS1, LIPT2, LMAN2L, LRP5, LSM2, LSS, LTC4S, MAD2L1BP, MAD2L2, MAFB, MAN1B1, MAPK1, MAPK8, MAPRE2, MASP1, MAST1, MBD5, MBOAT7, MBTPS2, MCM2, MCM4, MCM5, MCOLN1, MCPH1, MCTP2, MECP2, MED17, MED23, MED25, MEIS2, MESP2, METTL23, METTL5, MFF, MFSD2A, MGAT2, MGME1, MICU1, MKS1, MLNR, MMACHC, MNX1, MOCS1, MOCS2, MPDU1, MPLKIP, MRE11, MRPS22, MRTFB, MSI1, MSMO1, MT-CO1, MT-CO2, MT-CO3, MT-ND1, MT-ND2, MT-ND3, MT-ND4, MT-ND5, MT-ND6, MTHFR, MTHFS, MTOR, MVK, MYCN, MYH3, MYMK, MYO16, MYO18B, MYORG, NAA10, NACC1, NADK2, NAGS, NALCN, NANS, NARS2, NBN, NCAPD2, NCAPD3, NCAPG2, NCAPH, NDE1, NDEL1, NDP, NDST1, NDUFA1, NDUFA11, NDUFA6, NDUFAF1, NDUFAF2, NDUFAF3, NDUFAF4, NDUFAF5, NDUFB10, NDUFB11, NDUFB3, NDUFB9, NDUFS1, NDUFS2, NDUFS3, NDUFS4, NDUFS6, NDUFS7, NDUFS8, NDUFV1, NDUFV2, NECAP1, NEK9, NELFA, NES, NEUROD2, NF1, NGLY1, NHEJ1, NHERF2, NHP2, NIN, NIPBL, NKX2-1, NLRP2, NODAL, NOP10, NOSIP, NOTCH2NLA, NOTCH2NLB, NOTCH2NLC, NR2E1, NR5A1, NRXN1, NSD1, NSD2, NSDHL, NSMCE2, NSUN2, NTNG1, NTNG2, NTRK2, NUBPL, NUFIP1, NUP107, NUP133, NUP214, NUP37, NUS1, OCLN, OFD1, OGT, ORC1, ORC4, ORC6, OSGEP, OSTM1, OTUD6B, PACS1, PAFAH1B1, PAH, PAK3, PALB2, PARN, PARP11, PARS2, PAX3, PAX6, PBX1, PCDH12, PCDH15, PCDH8, PCGF2, PCNT, PDGFB, PDGFRB, PDHA1, PDHX, PDPK1, PEX1, PEX10, PEX11B, PEX12, PEX13, PEX14, PEX16, PEX19, PEX2, PEX26, PEX3, PEX5, PEX6, PEX7, PGAP1, PGD, PHACTR1, PHC1, PHF6, PHGDH, PIAS4, PIEZO2, PIGC, PIGH, PIGP, PIGQ, PIGS, PIGY, PIK3CB, PIK3R1, PISD, PLAA, PLEKHG2, PLK1, PLK4, PLP1, PMM2, PNKP, PNPO, POC1A, POFUT1, POGZ, POLA1, POLE, POLG, POLR1A, POMGNT1, POMGNT2, POMK, POMT1, POMT2, POR, PORCN, PPP1R15B, PPP3CA, PQBP1, PRDM16, PRDX1, PRKD1, PRKDC, PRMT7, PRSS12, PRUNE1, PSAT1, PSMC3IP, PSMD12, PSPH, PTCH1, PTEN, PTF1A, PTPN11, PTS, PUF60, PUS1, PUS3, PUS7, PYCR1, PYCR2, QARS1, QDPR, QRICH1, RAB11B, RAB18, RAB3GAP1, RAB3GAP2, RAC1, RAD21, RAD50, RAD51, RAD51C, RAI1, RAP1A, RAP1B, RARA, RARS1, RARS2, RB1, RBBP8, RBM28, RBM8A, RBP1, RBPJ, RELN, REN, RERE, RFC2, RFT1, RFWD3, RGS6, RIPK4, RIPPLY2, RLIM, RMDN1, RMDN2, RMDN3, RMI1, RNASEH2A, RNASEH2B, RNASEH2C, RNF113A, RNF13, RNF168, RNPC3, RPGRIP1, RPGRIP1L, RPL10, RPS23, RPS6KA3, RREB1, RSPRY1, RSRC1, RTEL1, RTTN, RXRG, RXYLT1, SALL1, SAMD9L, SAMHD1, SARS1, SASS6, SATB2, SBF1, SC5D, SCAF11, SCN2A, SCN3A, SCN7A, SCN8A, SCRIB, SEC24C, SELENOI, SEMA3E, SEMA5A, SEPSECS, SET, SETD5, SF3B4, SFRP1, SGPL1, SHH, SHROOM4, SIK1, SIL1, SIM1, SIN3A, SIX3, SIX6, SKI, SLC12A6, SLC13A5, SLC16A2, SLC19A3, SLC1A2, SLC1A3, SLC1A4, SLC20A2, SLC25A19, SLC25A20, SLC25A22, SLC25A24, SLC2A1, SLC30A10, SLC35A1, SLC35A2, SLC35A3, SLC35C1, SLC45A1, SLC5A6, SLC6A8, SLC9A6, SLC9C2, SLX4, SMAD4, SMARCA2, SMARCA4, SMARCB1, SMARCC2, SMARCE1, SMC1A, SMC3, SMG9, SMN1, SMN2, SMPD3, SMPD4, SNAI2, SNAP29, SNRPB, SNRPE, SNX3, SOX11, SOX2, SOX4, SP110, SPART, SPIDR, SPR, SPTAN1, SRF, SSR4, ST3GAL3, ST3GAL5, STAC3, STAG2, STAMBP, STAT3, STIL, STT3A, STT3B, STXBP1, SUCLA2, SUFU, SUMF1, SYBU, SYNGAP1, SYNJ1, SZT2, TAF1, TAF13, TAF2, TAF6, TAPT1, TARS2, TASP1, TAT, TBC1D20, TBC1D23, TBC1D24, TBCD, TBCE, TBL1XR1, TBL2, TBX1, TBX4, TBX6, TCF4, TCTN2, TCTN3, TDP1, TDP2, TECPR2, TECR, TELO2, TERT, TFAP2A, TGFBR2, TGIF1, THOC2, THOC6, TIMMDC1, TINF2, TLE1, TLK1, TLK2, TMEM107, TMEM126B, TMEM216, TMEM231, TMEM67, TMEM70, TMX2, TNF, TNIK, TOE1, TOP3A, TP53, TP53RK, TPK1, TPRKB, TRAIP, TRAK1, TRAPPC11, TRAPPC12, TRAPPC14, TRAPPC2, TRAPPC9, TREX1, TRIM8, TRIO, TRIP13, TRIT1, TRMT1, TRMT10A, TRPS1, TRPV6, TRRAP, TSEN15, TSEN2, TSEN34, TSEN54, TTC21B, TTI2, TUBA1A, TUBA8, TUBB, TUBB2B, TUBB3, TUBB4A, TUBG1, TUBGCP2, TUBGCP4, TUBGCP5, TUBGCP6, TUFM, TUSC3, TWIST1, TXN2, UBA5, UBE2T, UBE3B, UBR1, UFC1, UFD1, UFM1, UNC80, UPF1, UPF3B, USP18, VARS1, VARS2, VEGFA, VIPAS39, VPS11, VPS13B, VPS33B, VPS37A, VPS51, VRK1, WARS2, WASHC4, WDFY3, WDPCP, WDR4, WDR47, WDR62, WDR73, WDR81, WNT7A, WT1, WWOX, XPA, XPC, XPR1, XRCC1, XRCC2, XRCC4, XYLT1, YARS2, YME1L1, YWHAG, ZBTB16, ZBTB18, ZC3H14, ZC4H2, ZEB2, ZIC1, ZIC2, ZMIZ1, ZNF148, ZNF292, ZNF335, ZNF513, ZNF592, ZNHIT3
